Gene lists read by software from the paper's tables and supplementary files (Rummagene). Names were converted to human gene symbols, whatever the organism studied; row order is not kept.

Genes (12): CD19, CD22, CD274, CD33, CD7, CD70, ERBB2, FOLH1, KLRK1, MUC1, ROBO1, TNFRSF17
Column: v1.xml-Table_1-Target

Paper: PMC9547868
